Gene lists read by software from the paper's tables and supplementary files (Rummagene). Names were converted to human gene symbols, whatever the organism studied; row order is not kept.

Genes (23): B3GAT1, CD14, CD19, CD226, CD274, CD38, CD69, CD8A, EOMES, KIR3DL1, KLRC1, KLRC2, KLRF1, KLRK1, NCAM1, NCR3, PDCD1LG2, PTPRC, SLC2A1, TBX21, TFRC, TNFRSF9, TNFSF10
Column: 262_2024_3765_MOESM1_ESM.pdf-0-Antigen

Paper: PMC11222348
